Paper: PMC7976567
Gene lists read by software from the paper's tables and supplementary files (Rummagene). Names were converted to human gene symbols, whatever the organism studied; row order is not kept.

Column: ijmsv18p1600.nxml--Gene_name
Caption: luteal CCs and performed RNA-sequencing (RNA-seq) analysis to assess global changes in transcription. Table **3**  Cumulus cell genes mRNA expression in follicular-phase ovarian stimulation (FPOS) and luteal-phase ovarian stimulation (LPOS) groupsOriginal*CXCL1CXCL3TNFPTGESNDUFB7NDUFA4L2SLC25A27DAPK3BCL6BPCK1LDHC
Genes (11): BCL6B, COXFA4L2, CXCL1, CXCL3, DAPK3, LDHC, NDUFB7, PCK1, PTGES, SLC25A27, TNF
